Paper: PMC12241653
Source: Rummagene, which extracts columns of genes from supplementary tables. Genes are given as human symbols even where the study used another organism, and not in the table's order.

Column: 41467_2025_61111_MOESM4_ESM.xlsx-Supplementary_Figure_3-Unnamed_23
Genes (991): AAMP, AARS1, AARS2, AASDHPPT, AASS, ABCE1, ABCF1, ACACA, ACACB, ACAT1, ACAT2, ACLY, ACO1, ACO2, ACOT7, ACTN1, ACTN4, ACTR2, ACTR3, ADAR, ADD1, ADH5, ADRM1, ADSL, AFDN, AGL, AHCY, AHSA1, AIFM1, AK2, AKAP1, AKAP12, AKAP8, AKR1B1, ALB, ALDH18A1, ALDH7A1, ALDH9A1, ALDOA, ALDOC, ALYREF, AMOT, AMPD2, ANAPC1, ANKFY1, ANKRD17, ANKS1A, ANLN, ANP32B, ANXA5, AP1B1, AP1G1, AP2A1, AP2A2, AP2B1, AP3B1, AP3D1, APEX1, API5, APMAP, APPL1, APRT, ARCN1, ARHGAP17, ARHGDIA, ARHGEF1, ARL6IP1, ARMC6, ARPC1A, ASCC3, ASNS, ATIC, ATP1A1, ATP1B3, ATP2A2, ATP2B1, ATP5F1A, ATP5F1B, ATP5F1C, ATP5IF1, ATP5MG, ATP5PB, ATP5PO, ATP6V1A, ATXN10, ATXN2, ATXN2L, BAG6, BCLAF1, BCR, BLMH, BOLA2, BRD4, BSG, BTAF1, BUB1, BUB1B, BUB3, BZW1, C1QBP, CA2, CACYBP, CAD, CALCOCO2, CALD1, CALR, CAND1, CANX, CAP1, CAPN15, CAPZA1, CBR1, CBS, CC2D1A, CCAR1, CCAR2, CCDC47, CCNB1, CCT2, CCT3, CCT4, CCT5, CCT6A, CCT7, CCT8, CDC37, CDK1, CDK4, CDV3, CEP170, CFL1, CHD4, CHERP, CHORDC1, CKAP5, CKB, CKMT1A, CLASP1, CLASP2, CLIC1, CLINT1, CLPTM1, CLPX, CLTC, CLUH, CMTR1, CNBP, CNN3, CNOT1, CNP, CNPY2, COPA, COPB1, COPB2, COPG1, COPS2, COPS3, CORO1B, CORO1C, CORO7, COX4I1, CPOX, CPSF1, CPSF2, CPSF6, CS, CSDE1, CSE1L, CSNK2A2, CTNNA1, CTNND1, CTPS1, CTR9, CTTN, CUL1, CUL2, CUL4B, CUL5, CYCS, CYFIP1, CYLD, DARS1, DAZAP1, DBN1, DCAF8, DCTN1, DCTPP1, DDB1, DDOST, DDX1, DDX17, DDX20, DDX21, DDX23, DDX39B, DDX42, DDX46, DDX47, DDX5, DDX6, DENR, DHX15, DHX16, DHX29, DHX36, DHX38, DHX9, DIAPH1, DIS3, DLD, DLST, DNAJA1, DNAJA2, DNAJB1, DNAJB11, DNAJC13, DNAJC7, DNAJC8, DNM2, DNMT1, DOCK7, DPH5, DSP, DSTN, DTX2, DUT, DYNC1H1, DYNC1I2, ECH1, ECPAS, EDC4, EEF1D, EEF1G, EEF2, EFTUD2, EIF2A, EIF2B2, EIF2S2, EIF3A, EIF3B, EIF3D, EIF3E, EIF3G, EIF3H, EIF3I, EIF3K, EIF3L, EIF3M, EIF4A1, EIF4A3, EIF4B, EIF4G1, EIF4G2, EIF5, EIF5B, ELAC2, ELOB, ELP1, EMC1, EMD, EML4, ENAH, ENO1, EP300, EPB41, EPB41L2, EPRS1, EPS15L1, ERCC6L, ESD, ESF1, ESYT1, ETF1, EWSR1, EXOC1, EXOC4, EZR, FABP5, FAF2, FAM50A, FANCD2, FANCI, FARSA, FARSB, FASN, FDPS, FEN1, FH, FHL1, FHOD1, FKBP3, FKBP4, FLII, FLNA, FLNB, FN1, FSCN1, FUBP1, FUS, G3BP1, G3BP2, G6PD, GAK, GANAB, GAPDH, GAPVD1, GART, GBF1, GCN1, GDI1, GDI2, GEMIN4, GEMIN5, GIGYF2, GIPC1, GLA, GLG1, GLO1, GLUD1, GMPS, GNB1, GOLIM4, GOT2, GPI, GPRASP2, GPS1, GRWD1, GSN, GSTO1, GSTP1, GTF2I, GTF3C1, GTF3C3, H4C1, HADHA, HARS1, HAT1, HCFC1, HDAC2, HDAC6, HDGFL2, HDLBP, HEATR1, HEATR6, HECTD1, HELLS, HERC1, HERC2, HGS, HINT1, HIP1, HIP1R, HK1, HK2, HLA-B, HLTF, HMGB1, HMGCS1, HNRNPA1, HNRNPA2B1, HNRNPA3, HNRNPAB, HNRNPC, HNRNPD, HNRNPF, HNRNPH1, HNRNPK, HNRNPL, HNRNPM, HNRNPU, HNRNPUL1, HPRT1, HRNR, HSD17B4, HSDL2, HSP90AA1, HSP90AB1, HSP90B1, HSPA4, HSPA4L, HSPA5, HSPA8, HSPA9, HSPD1, HSPE1, HSPH1, HTATSF1, HTT, HUWE1, HYOU1, IARS1, IARS2, IDE, IDH3A, IGF2BP1, IGF2R, ILF3, ILKAP, IMMT, IMPDH2, INTS3, IPO11, IPO4, IPO5, IPO7, IPO8, IPO9, IQGAP1, IRS4, ITGB1, IWS1, KARS1, KCTD12, KDM3B, KEAP1, KGD4, KHDRBS1, KHSRP, KIF11, KIF4A, KIF5B, KIFBP, KNTC1, KPNA2, KPNA4, KPNB1, KRT1, KRT10, KRT14, KRT16, KRT2, KRT5, KRT6A, KRT6C, KRT9, KTN1, LAMP1, LAP3, LARP1, LARS1, LBR, LDHA, LDHB, LEO1, LIG1, LIG3, LLGL1, LMNB1, LMNB2, LONP1, LRBA, LRPPRC, LRRC47, LRRC59, LRRFIP1, LTA4H, LTN1, LUC7L2, MAD2L1, MAD2L1BP, MAGED1, MAGED2, MAP1S, MAP2K2, MAP4, MAPK1, MAPK3, MAPRE1, MAPRE2, MARCKS, MARCKSL1, MAT2A, MATR3, MAZ, MCCC1, MCCC2, MCM2, MCM3, MCM4, MCM5, MCM6, MCM7, MCMBP, MDH1, MDH2, MDN1, METAP2, MIF, MMS19, MRI1, MSH2, MSH6, MSN, MTHFD1, MTHFD1L, MTOR, MTR, MTREX, MYBBP1A, MYH10, MYH9, MYO1B, MYO1C, MYO1E, MYO6, NAA10, NAA15, NAA25, NAA50, NACA, NAE1, NANS, NAP1L1, NARS1, NASP, NBR1, NCAPD2, NCAPG, NCAPH, NCKAP1, NEDD8, NEFM, NEK9, NEURL4, NF1, NIPSNAP1, NIPSNAP2, NNT, NOLC1, NONO, NPEPPS, NPM1, NRDC, NSFL1C, NSUN2, NT5DC1, NUB1, NUCLEOLIN, NUDC, NUMA1, NUP107, NUP133, NUP155, NUP160, NUP188, NUP205, NUP210, NUP214, NUP93, OAT, OBSL1, OCRL, OGA, OGDH, OGDHL, OGFR, OGT, OLA1, OPA1, OSBP, OTUB1, OTUD4, OTUD7B, P4HB, PA2G4, PABPC1, PAFAH1B1, PAICS, PAPOLA, PARG, PARK7, PARP1, PBK, PC, PCBP1, PCBP2, PCCA, PCCB, PCLAF, PCMT1, PCNA, PDCD5, PDCD6IP, PDE12, PDIA3, PDIA4, PDIA6, PDLIM1, PDS5A, PDS5B, PEBP1, PELO, PEPD, PES1, PFAS, PFN1, PGAM1, PGD, PGK1, PGM1, PGM2, PGRMC1, PHB1, PHB2, PHF6, PHGDH, PI4KA, PIK3R4, PITRM1, PKM, PKN1, PKN2, PLCG1, PLEC, PLS3, POLA1, POLD1, POLE, POLR1A, POLR2A, POLR2B, POLR3A, POLR3B, POLRMT, POP1, PPA1, PPFIA1, PPIA, PPIB, PPIF, PPM1G, PPME1, PPP1CC, PPP1R10, PPP1R12A, PPP2R1A, PPP2R2A, PPP5C, PPP6R1, PPP6R3, PRDX1, PRDX2, PRDX3, PRDX4, PRDX6, PRKCI, PRKDC, PRMT1, PRMT5, PRPF19, PRPF6, PRPF8, PRPS1, PRPSAP2, PRRC2A, PRRC2C, PRSS1, PSAT1, PSIP1, PSMA1, PSMA3, PSMA4, PSMA5, PSMA6, PSMB4, PSMB5, PSMC1, PSMC2, PSMC3, PSMC4, PSMC5, PSMC6, PSMD1, PSMD10, PSMD11, PSMD12, PSMD13, PSMD14, PSMD2, PSMD3, PSMD4, PSMD6, PSMD7, PSMD8, PSME3, PSME4, PSMG1, PSPC1, PTBP1, PTGES3, PTGFRN, PTMA, PUF60, PUM1, PYGB, PYGL, RAB14, RAB1A, RAB3GAP1, RAB3GAP2, RAB5C, RAB8A, RABEP1, RABEP2, RABGEF1, RACK1, RAD23B, RAD50, RADX, RAN, RANBP1, RANBP2, RANGAP1, RARS1, RBBP4, RBBP7, RBM10, RBM12, RBM14, RBM25, RBM26, RBM3, RCC1, RCC2, RDX, RIF1, RNF114, RNF123, RNF138, RNF166, RNF20, RNF213, RNF31, RNF40, RNH1, RNPEP, ROCK1, RPA1, RPAP1, RPL10A, RPL11, RPL15, RPL22, RPL27, RPL3, RPL4, RPL5, RPL8, RPN1, RPN2, RPS11, RPS13, RPS14, RPS19, RPS2, RPS20, RPS3, RPS3A, RPS6, RPS7, RPS8, RPSA, RRBP1, RRM1, RRM2, RTCB, RTF1, RUVBL1, RUVBL2, SAE1, SAFB, SARNP, SART3, SCAF4, SCYL1, SDHA, SEC16A, SEC23A, SEC23B, SEC23IP, SEC24B, SEC24C, SEC31A, SERBP1, SERPINH1, SF1, SF3A1, SF3A2, SF3B1, SF3B2, SF3B3, SFPQ, SFXN1, SGTA, SHMT2, SIN3A, SKIC3, SLC12A2, SLC16A1, SLC25A3, SLC25A5, SLC25A6, SLC39A7, SLC3A2, SLC4A1AP, SMARCA4, SMARCA5, SMARCAD1, SMARCC1, SMC1A, SMC2, SMC3, SMC4, SMC5, SMCHD1, SMG1, SMG8, SMU1, SND1, SNRNP200, SNX2, SOD1, SORD, SORT1, SPAG9, SPRTN, SPTAN1, SPTBN1, SQSTM1, SRM, SRP68, SRRT, SSB, SSBP1, STAG2, STIP1, STOML2, STRAP, STUB1, SUGT1, SUPT16H, SUPT5H, SUPT6H, SYMPK, SYNCRIP, TAGLN2, TALDO1, TARDBP, TARS1, TAX1BP1, TBC1D10B, TBC1D15, TBC1D4, TBCD, TCAF1, TCEA1, TCERG1, TCOF1, TCP1, TES, TFRC, THOC2, THUMPD1, TIAL1, TIMM44, TIMM50, TJP1, TJP2, TKT, TLN1, TMPO, TNPO1, TNPO3, TOM1, TOM1L2, TPI1, TPP2, TPR, TPT1, TRAFD1, TRAP1, TRIM28, TRIM33, TRIP12, TSN, TSR1, TTF2, TTK, TTLL12, TUBA1A, TUBA1C, TUBB, TUBB2B, TUBB4B, TUBB8, TUBGCP2, TUFM, TXNDC5, TXNRD1, TYMS, U2AF2, U2SURP, UBA1, UBA2, UBA6, UBAP2, UBAP2L, UBASH3B, UBE2D3, UBE2K, UBE2O, UBE2V2, UBE3A, UBE3C, UBE4B, UBR1, UBR2, UBR4, UBR5, UBXN1, UCHL1, UCHL3, UFD1, UGGT1, UHRF1, UIMC1, UMPS, UNC45A, UPF1, UQCRC1, UQCRC2, USO1, USP10, USP11, USP13, USP14, USP15, USP19, USP24, USP38, USP4, USP5, USP7, USP9X, VAPA, VARS1, VCL, VCP, VDAC1, VDAC2, VIM, VPS13C, VPS25, VPS35, VPS36, WARS1, WBP11, WDHD1, WDR1, WDR3, WDR44, WDR5, WDR77, WDTC1, WRNIP1, XPO1, XPO5, XPO7, XPOT, XRCC5, XRCC6, XRN2, XXYLT1, YARS1, YBX1, YBX3, YOD1, YTHDC2, YTHDF2, YWHAB, YWHAE, YWHAG, YWHAQ, YWHAZ, ZC3H11A, ZC3H4, ZC3HAV1, ZFAND5, ZFAND6, ZNF207, ZUP1
